Gene lists read by software from the paper's tables and supplementary files (Rummagene). Names were converted to human gene symbols, whatever the organism studied; row order is not kept.

Genes (9): CCDC85A, CSRP2, FOSB, GADD45B, NEDD4L, NR4A2, PID1, PROCR, SIPA1L2
Column: 13148_2014_Article_38.pdf-9-Unnamed_0

Paper: PMC4318184
